Paper: PMC5065702
Source: Rummagene, which extracts columns of genes from supplementary tables. Genes are given as human symbols even where the study used another organism, and not in the table's order.

Column: 12014_2016_9123_MOESM1_ESM.xlsx-Additional_file_1c-Unnamed_2
Genes (32): ACP2, ADGRF5, ALCAM, ALPL, ANGPTL3, ANPEP, ATP1B1, CDHR5, CEACAM1, GGT5, GOLM1, HYAL2, HYOU1, ICOSLG, ITGA3, ITGAM, ITGAV, ITGB1, JCHAIN, LAMA1, LAMP1, LRP1, LRP2, MEP1B, PROM1, SCARB2, SCN4B, SERPINA6, SLC1A6, SLC5A1, SYPL1, TPP1

Column: 12014_2016_9123_MOESM1_ESM.xlsx-Additional_file_1d-Unnamed_2
Genes (12): ANGPTL3, ATP1B1, CEACAM1, GGT5, GOLM1, HYAL2, ITGAM, JCHAIN, LRP1, SCARB2, SERPINA6, SYPL1

Column: 12014_2016_9123_MOESM1_ESM.xlsx-Additional_file_1e-Unnamed_2
Genes (15): ADGRF5, ALCAM, ALPL, ANGPTL3, ANPEP, CEACAM1, HYOU1, ITGA3, ITGB1, LAMA1, LAMP1, MEP1B, PROM1, SCARB2, SLC5A1

Column: 12014_2016_Article_9123.nxml--Short_name
Caption: both the STZ and db/db mouse models. These 12 proteins are listed in Table **4**  Insulin effect on protein abundance in the db/db mouse modelProtein abundance levelLAMA1GPR116ALCAMTPP1LRP2CLPT1HYOU1SCN4BACP2ITGAVANPEPICOSL
Genes (11): ACP2, ADGRF5, ALCAM, ANPEP, HYOU1, ICOSLG, ITGAV, LAMA1, LRP2, SCN4B, TPP1
